Paper: PMC4686796
Source: Rummagene, which extracts columns of genes from supplementary tables. Genes are given as human symbols even where the study used another organism, and not in the table's order.

Column: 1471-2164-16-S13-S3.nxml--1
Caption: the highest values of structure-specificity of the knockout effect (RankSpec) are shown in Table **2**  Target genes with highest RankSpec values for different anatomical structures of the brainACAT2NR4A2*DPYSL4FZD10MCM3RGS7ERBB2ZFPM1MEF2C*TRAF3*PRKCB*
Genes (6): ADCY2, CRMP1, FOXA2, NPY1R, PAN2, STAT6

Column: 1471-2164-16-S13-S3.nxml--2
Genes (6): NEDD4L, NFATC1, NR2F2, SPECC1L, TPM1, UBE2D2

Column: 1471-2164-16-S13-S3.nxml--3
Genes (8): ADCY2, DPYSL2, NEDD4L, NPY, NR1D2, PITPNA, POMC, SYN1

Column: 1471-2164-16-S13-S3.nxml--4
Genes (9): ADCY2, CRMP1, ESRRG, GAD2, GRK2, KIDINS220, NR2F2, PNOC, SHC2

Column: 1471-2164-16-S13-S3.nxml--5
Genes (10): BTRC, GABRG2, MCM7, NEDD4L, NKX2-2, PDYN, PTGDS, RPF1, SHC2, STAT6

Column: 1471-2164-16-S13-S3.nxml--6
Genes (8): BTRC, DNM1, NOP58, RORA, SHC2, STAT6, TBXA2R, ZNF32

Column: 1471-2164-16-S13-S3.nxml--8
Genes (7): ACAT2, DPYSL4, ERBB2, FZD10, MCM3, RGS7, ZFPM1

Column: 1471-2164-16-S13-S3-S2.xlsx-ANDSys_noAp-Gene
Caption: RallT values, which do not belong to the "apoptotic process" GO category (Additional file **2**)  Additional file 2GO biological processes enrichment analysis results on top 100 target genes not included in the list of apoptotic genes. The analysis was conducted for the top 100 genes that have the strongest effect averaged over all spatial areas of the brain, which do not belong to the "apoptotic process" GO category  Click here for file
Genes (100): AHSA1, ANXA2, ARSA, ATF1, BRD2, CA1, CAMP, CCND1, CD4, CD80, CD83, CD86, CEBPZ, CHAMP1, CKAP4, CLGN, CNTN2, COX5A, COX8A, CRK, CSF1R, CUX1, CXCL8, DAND5, DCTN2, DCTN6, EGF, EPAS1, EPHB2, FASN, FGF2, FOS, FOXP3, GATD3, GFAP, HEBP1, HLA-E, HSPA4, HSPB2, ID2, IFNA1, IGF2, IL17D, IL27, IRF6, ISYNA1, JUNB, JUND, LAP3, LBR, LEPR, MARK2, MBP, MMP2, MUC5AC, MYCN, MYOD1, MYOG, NAMPT, NDRG2, NDUFA2, NEUROG3, NOS2, PARP1, PAX6, PC, PCNA, PIK3CB, POLD4, POLDIP2, POMC, PPARA, PPIA, PRDX1, PRL, PSIP1, PTN, RHOA, RNF19A, RPL23, RUNX2, SETD2, SLC33A1, SMAD7, SMS, SP1, SUB1, SYT1, TCEAL1, TH, THRB, TUSC2, TXN, UBL3, VAMP5, VCAM1, WNK1, YBX1, YY1, ZNRD2

Column: 1471-2164-16-S13-S3-S2.xlsx-String_noAp-Gene
Genes (94): A2M, ACTB, ADCY2, ALDOA, ANAPC11, ANAPC5, B2M, BTRC, CALM1, CALM2, CALM3, CCNB1, CCND1, CCNH, CD4, CDK7, CEBPD, CREB1, CREBBP, CSF1R, CTBP1, DPYSL2, EGF, ELOB, ELOC, EPAS1, ERBB2, ESRRA, F8A1, FGF2, FN1, FOS, GNAI2, GPC1, GRB2, H3-3A, HARS2, HLA-A, HLA-B, HLA-C, HLA-DRB1, HLA-DRB4, HLF, HSPA4, HSPA8, IRF9, IRS1, JAK1, KAT2B, KIF2A, KRAS, LAP3, LAT2, MAP2K1, MTOR, NEDD8, NR1D2, NR2F1, OAZ1, PAFAH1B1, PARP1, PIK3CB, PKM, PLCB1, PLCG1, POLR2I, POMC, PTPN11, RAB5A, RAC3, RBX1, RHOA, RHOG, RORA, RXRA, SHC1, SKP1, SMAD2, SMAD4, SMAD5, SMAD7, SMARCA4, SPECC1L, SUGT1, SUMO1, SYK, TAB2, TXN, TYK2, UBE2D2, UBL5, UCHL5, YES1, YY1
